Paper: PMC11948074
Source: Rummagene, which extracts columns of genes from supplementary tables. Genes are given as human symbols even where the study used another organism, and not in the table's order.

Column: ADVS-12-2412574-s001.pdf-0-PPFIBP1
Genes (23): AKR1C1, AKR1C2, ASIC2, B2M, CDH13, CDH6, CLMP, CMIP, DOCK3, EDA, EPHA6, FABP5, HSPB1, IGF2BP3, LETMD1, PLCG2, PTP4A1, S100A6, SPINK5, SPINT2, TENM2, TMPRSS11F, TMSB4X
